Gene lists read by software from the paper's tables and supplementary files (Rummagene). Names were converted to human gene symbols, whatever the organism studied; row order is not kept.

Genes (63): A2M, ACTA2, ACTB, AK1, ALDOA, ANXA2, ASB9, C1QB, CAP1, CARD8, CD81, CKB, CKM, CLIC1, COL1A2, COL3A1, CTNNB1, ECE1, EEF1A1, ENO1, FBN1, FHL2, FHL5, FN1, FTL, FUBP1, GAPDH, GGTLC1, HAGH, IGFBP5, IGLL1, ITGA2, ITGA3, ITGA7, ITGB1, ITGB2, ITGB6, LAMA5, MAEA, MCM7, MYH9, MYL2, MYOC, MYOM2, NFKB1, NOTCH2, OLFM3, OLFML3, PFKM, PKLR, PSEN2, REV1, RFC1, SERPINF1, SFPQ, TGFBR1, TIMP1, TKT, TNFRSF1A, TTN, ZBTB16, ZFYVE9, ZNF638
Column: ER2011-328249.nxml--Gene_symbol
Caption: in Figure 3 with 80% sequence identity. As a result, we found that CKB, FHL**2**  Gene lists for the analyses of the PEIMAP and PSIMAP using CK-MM as a hub protein with 100% identityECE1RFC1ALDOAFN1ZFYVE9ACTBITGB1TTNFHL2NOTCH2FTLCLIC1PKLRANXA2ZBTB16FBN1ZNF638GGTLC1C1QBHAGHPSEN2TKTMCM7CKBCTNNB1ASB9FHL5MYOCITGA3ITGB2ITGA7ENO1MYOM2CKMNFKB1A2MOLFML3COL3A1OLFM3CARD8IGFBP5TNFRSF1AREV1SFPQMYL2FUBP1ITGA2AK1MYH9PFKMTIMP1SERPINF1ITGB6ACTA2CAP1TGFBR1IGLL1MAEALAMA5GAPDHCD81EEF1A1COL1A2

Paper: PMC3150154
